Source: Rummagene, which extracts columns of genes from supplementary tables. Genes are given as human symbols even where the study used another organism, and not in the table's order.

Genes (10): ARF1, BCL2L1, CCNA2, EIF3B, FBL, GADD45B, MAP3K4, MYC, NHP2, SERPINE1
Column: 12967_2022_3734_MOESM9_ESM.docx-0-Gene_Symbol
Caption: further identify candidate genes involved in lipid metabolism, we combined RNA-seq data and the GSE15**9**  Additional file 9: Table S8. The top 10 hub genes rank in Betweenness algorithm of CytoHubba

Genes (1451): AATF, ABCA2, ABCC5, ABCC6, ABCE1, ABHD1, ABHD10, ABHD11, ABHD15, ABHD6, ABITRAM, ABL2, ABO, ABRACL, ACAA1, ACACB, ACADL, ACADM, ACBD5, ACKR1, ACKR3, ACKR5, ACOX1, ACP5, ACRV1, ACSF2, ACSL1, ACSL6, ACSS1, ACTRT3, ADA2, ADAD2, ADAM19, ADAMTS17, ADAMTS4, ADAMTS9, ADGRD1, ADGRF5, ADGRL4, ADM, ADRA1A, ADRB2, ADSS2, AEBP2, AFF4, AIF1L, AKR1B1, AKR1B10, AKR1D1, ALDH1A1, ALDH1A2, ALDH1L1, ALDH5A1, ALDOB, ALG2, ALG9, ALKBH3, ALPK2, ALPK3, ALPL, ALYREF, AMACR, AMHR2, AMPD1, AMT, AMZ2, ANGEL1, ANKRD33B, ANKRD55, ANO1, ANO3, ANO6, ANP32B, AOAH, AP2A2, APBB1IP, APOA5, APOL5, ARFGAP2, ARHGEF10, ARHGEF33, ARID4A, ARL4C, ARL6IP5, ARMCX5, ARPC5L, ARRDC3, ASNS, ASPDH, ASTE1, ATAD2B, ATAD3A, ATG13, ATG3, ATG4C, ATP10A, ATP2B4, ATRNL1, ATXN1, B3GALT6, BAAT, BAG1, BAIAP2, BAMBI, BBS10, BBS9, BCAT1, BCL2L2-PABPN1, BCL3, BDH2, BET1, BHLHE40, BHMT2, BIN3, BIRC5, BIVM, BLOC1S4, BMP8A, BOLA2-SMG1P6, BOP1, BPNT1, BRIX1, BTBD19, BTG3, BTNL9, BUB1, BUB1B, BUD23, C11orf96, C11orf98, C19orf73, C1GALT1C1, C1S, C1orf116, C1orf162, C20orf202, C2CD4A, C3orf85, C4orf33, CABP7, CALCRL, CALU, CAMKK2, CARMIL3, CAT, CAV2, CAVIN2, CBLC, CBX2, CCDC125, CCDC15, CCDC32, CCDC74A, CCDC85B, CCL14, CCL2, CCL23, CCN4, CCNB2, CCNE2, CCNG1, CCNG2, CCNH, CCNL1, CCSER2, CD163L1, CD300LG, CD36, CD63, CD72, CD79B, CD86, CDC25C, CDC37, CDC42EP1, CDC42EP2, CDC42SE2, CDCA3, CDH13, CDK1, CDK16, CDK5RAP1, CDK6, CDK7, CEACAM21, CENPB, CENPK, CEP250, CES3, CFAP251, CFAP298, CFAP45, CFAP61, CFAP74, CH25H, CHCHD7, CHD1L, CHD2, CHD6, CHMP2B, CHMP4B, CHRAC1, CHRDL2, CHRNA4, CHST15, CHST9, CIB1, CILP, CISH, CITED1, CKAP2, CKAP2L, CKAP4, CLASP1, CLDN8, CLEC18A, CLEC1B, CLEC4G, CLEC4M, CLIC2, CLOCK, CLTB, CLYBL, CMBL, CNBD2, CNDP1, CNKSR3, CNTN3, CNTNAP2, COL4A5, COL5A3, COPS3, CORO2B, CORO7-PAM16, CPB1, CPED1, CPLX2, CPQ, CPS1, CPVL, CREB3, CREB3L1, CRELD2, CREM, CRHBP, CRISP3, CRX, CRYAB, CSGALNACT2, CSKMT, CSNK1D, CSNK1G2, CSRNP1, CSRNP3, CST7, CTAGE8, CTH, CTNNAL1, CTSH, CUL7, CXADR, CYFIP2, CYP2A6, CYP2A7, CYP2B6, CYP2C9, CYP2J2, CYP39A1, CYP46A1, CYP4A11, CYP4F12, DAB2, DAG1, DAPK1, DAZAP1, DBH, DCAF13, DCDC1, DCST2, DCTN6, DDI2, DDX28, DDX56, DDX60L, DENND4C, DEPP1, DERL2, DGLUCY, DGUOK, DHFR, DHRS13, DHRS4L2, DHTKD1, DHX32, DIMT1, DIO3, DIS3L, DKC1, DLG1, DLG4, DLGAP5, DMC1, DMGDH, DMRTC1B, DNAJB11, DNAJB12, DNAJC1, DNAJC5B, DNASE1L3, DOCK10, DOP1B, DPEP3, DPF3, DPH2, DPM2, DPP4, DPYSL4, DRAM1, DRC8, DTNA, DUS3L, DUSP1, DUSP23, DUT, DYNLT1, DYNLT5, DZIP3, ECHDC1, ECHS1, EDA, EDF1, EEF1A2, EEF2KMT, EEIG1, EFCAB13, EFCAB7, EFNB3, EHD3, EHD4, EHHADH, EHMT2, EIF1AX, EIF1AY, EIF1B, EIF2AK2, EIF2S1, EIF3M, EIF4A1, EIF4A3, EIF5A, EIF5A2, EIF5AL1, EIF6, ELF3, ELFN2, ELMOD2, ELOB, ELOC, EMC4, EMC7, EMCN, EMG1, ENO1, ENO3, ENTPD5, ENTPD8, EPB41, EPB41L4A, EPHA4, EPHB1, EPOP, ERAP2, ERAS, ERG28, ERH, ERI2, ERICH5, ERMP1, ERVFRD-1, ESPL1, ESPN, ESRRG, ESS2, ETFDH, ETNK2, EVI2A, EVPLL, EWSR1, EXD2, EXOC3L1, EXOC3L2, EXOSC2, EXOSC4, EXOSC7, EYA2, F11, F12, F2R, F2RL2, F5, F8, FAABTP, FAAP20, FABP1, FADD, FAH, FAM120C, FAM135A, FAM171A2, FAM187A, FAM89A, FBP1, FBXO44, FBXW2, FBXW5, FCGR2B, FCGR2C, FCGR3A, FCRL3, FCRL6, FDFT1, FGD6, FGF2, FGFR3, FGFR4, FHIP1A, FHL2, FICD, FIG4, FIZ1, FJX1, FKBP1B, FKBP3, FKBP9, FLNC, FOSL2, FOXK1, FOXM1, FOXN4, FPGS, FREM2, FRG1, FRK, FRMD6, FRMD8, FRRS1, FTCDNL1, FTSJ1, FUS, G0S2, G6PC1, G6PC2, GAA, GABRB3, GABRE, GADD45GIP1, GAL3ST2, GALNT14, GASK1A, GATA6, GCOM1, GDA, GDF3, GDPD1, GFAP, GFPT2, GIMAP1, GIMAP2, GIMAP5, GIN1, GJC3, GLDC, GLTP, GM2A, GMDS, GNB2, GNG12, GNG5, GNGT2, GNL3, GOLGA7, GOT2, GPAM, GPATCH4, GPM6A, GPR135, GPR137C, GPR153, GPR160, GPR84, GPX8, GRAMD1A, GRAMD1C, GRAMD4, GRAP, GREB1, GREM2, GRINA, GRWD1, GSAP, GSDMB, GSTA1, GSTA2, GTF2B, GTF2I, GTPBP1, GTPBP2, GUCA2B, GYG1, H1-0, H1-10, HAAO, HADHA, HADHB, HAMP, HAO1, HDC, HDDC2, HECTD1, HECW2, HELZ, HEMK2, HERC1, HES1, HEXB, HFE, HGFAC, HILPDA, HM13, HMG20A, HMGA2, HMGB3, HMGCS2, HMMR, HNRNPA1L2, HNRNPAB, HNRNPD, HNRNPDL, HNRNPM, HOMER1, HOOK3, HOXB7, HPD, HPGD, HPS3, HPSE, HS3ST2, HSD17B3, HSD17B4, HSDL2, HSF4, HSFX2, HSPA1L, HVCN1, ICAM1, IDH1, IER3, IFIH1, IFIT2, IFIT3, IFITM1, IFITM2, IFITM3, IFT172, IFT43, IFT57, IGFALS, IGIP, IGSF10, IKBIP, IKZF3, IL10RA, IL11, IL11RA, IL13RA2, IL15RA, IL18BP, IL1B, IL20RB, IL33, IL33R, ILDR2, ILF3, IMPA1, IMPG2, INHA, INPP4A, INTS2, INVS, IRAG2, IRAK1, IRF4, IRX3, ISCU, ITGAD, ITGB2, ITGB3BP, ITGB7, ITPA, ITPRIPL2, IYD, JMJD8, JPH1, KANK4, KANSL1L, KATNAL1, KCNAB2, KCND2, KCNE3, KCNE4, KCNH7, KCNK13, KCNK5, KCNMA1, KCNMB3, KCTD1, KCTD14, KDM2A, KDM5D, KDR, KIAA1549, KIF14, KIF20A, KIRREL1, KLB, KLF12, KLHDC10, KLHL32, KLHL36, KLHL6, KLRD1, KRAS, KRT23, KRTAP5-2, KRTCAP3, L2HGDH, LAMP1, LANCL1, LANCL2, LARGE1, LBHD1, LCMT2, LDLRAD2, LEAP2, LENG9, LGALS3BP, LGALS4, LHX9, LILRB5, LIME1, LIN54, LIPA, LNPK, LOC102724594, LPIN1, LRATD1, LRP2, LRP6, LRRC28, LRRC3, LRRC56, LRRC59, LRRD1, LRRFIP1, LRRK2, LSM2, LSM8, LTA4H, LTBP1, LTV1, LYPD2, LYRM1, LYVE1, M6PR, MAB21L3, MAB21L4, MACROD2, MACROH2A2, MAD1L1, MAD2L1, MAF, MAFF, MAGOH, MAN1C1, MANBA, MAP1LC3B2, MAP2K2, MAP2K6, MAP3K1, MAP3K21, MAP3K8, MAP4K2, MAPK8, MAPKAPK5, MARK4, MARS2, MATR3, MBOAT4, MDM4, ME1, MEA1, MED30, MED6, MED7, MED8, MED9, MEGF9, MELK, MERTK, METTL1, MGME1, MICALL1, MIDN, MIF, MLANA, MLH3, MLIP, MLXIP, MME, MNT, MOB4, MOBP, MOCS1, MOGAT2, MOSPD2, MPDZ, MPND, MPPE1, MPPED1, MPZL2, MRAS, MRO, MRPL15, MRPL32, MRPL36, MRPL50, MRPL54, MRTO4, MS4A4A, MS4A6A, MS4A7, MSH3, MSMO1, MSR1, MSTO1, MT1A, MT1B, MT1E, MT1G, MT1M, MT1X, MT2A, MTFP1, MTPAP, MYCBP2, MYLK, MYO10, MYO19, MYO7A, MYOM2, MYT1, MZT2A, NAGA, NANOS1, NANS, NAT1, NBPF12, NBPF26, NBPF3, NCAPD2, NCMAP, NCOR1, NDC80, NDRG3, NDUFV3, NEBL, NEIL3, NEMP1, NEURL3, NF2, NFATC2, NFATC3, NFE2L1, NFKB2, NFKBIB, NGDN, NHLRC3, NHSL3, NIF3L1, NIFK, NIPA2, NIPAL2, NIPSNAP3A, NIT2, NKD2, NKPD1, NKX3-1, NLRP11, NNT, NOC2L, NOC4L, NOL4, NOL6, NOL7, NOP16, NOP2, NOP58, NPBWR1, NPIPA5, NPM1, NPM3, NPR2, NPTX2, NPY1R, NR1H3, NR3C2, NSDHL, NSUN2, NTN3, NTN4, NUCB2, NUDT6, NUF2, NUP93, NUS1, NUTM2E, NXT1, OAS1, OAS2, OAZ3, OBSL1, ODAM, OGDHL, OIT3, OLFM2, OOEP, OR2A4, OR7D2, OSGEP, OTOF, OXER1, P2RX7, P2RY12, PABIR3, PAK1, PAK1IP1, PANK1, PANK3, PAPPA, PARL, PARP4, PASK, PATJ, PBRM1, PBX4, PCBP3, PCDHAC1, PCDHGA10, PCDHGA8, PCDHGA9, PCDHGB3, PCDHGB5, PCLAF, PCLO, PCNX3, PCP4, PCTP, PCYOX1, PDAP1, PDCD10, PDE2A, PDE4DIP, PDE6G, PDE7B, PDF, PDGFRL, PDHX, PDIA3, PDK2, PDK4, PDXK, PDZK1, PECR, PEG10, PES1, PGAP4, PGBD1, PGBD5, PGLYRP2, PHC2, PHETA1, PHF5A, PHF6, PHKB, PHKG1, PHKG2, PHLDA2, PHOSPHO2, PHYH, PID1, PIERCE1, PIGA, PIGBOS1, PIGN, PIGQ, PIM1, PIM3, PIMREG, PINX1, PIP4K2B, PIP5K1C, PITPNM3, PKIB, PKLR, PKNOX1, PKP4, PLA2G12A, PLA2G15, PLA2G7, PLAAT4, PLCB3, PLCD1, PLCG2, PLD3, PLEK2, PLEKHA2, PLEKHM3, PLIN2, PLIN3, PMAIP1, PMM2, PNPLA3, POC5, POFUT3, POGLUT2, POLE3, POLE4, POLR2H, POLR2I, POMP, PORCN, PPA1, PPAN, PPARD, PPFIBP1, PPIB, PPIF, PPIL1, PPM1H, PPP1R10, PPP1R3F, PPP1R3G, PPP2R1A, PPP6C, PRAMEF15, PRC1, PRCP, PRH1, PRIMA1, PRKAA2, PRKAB2, PRKACB, PRPF18, PRPF38B, PRR4, PRR5, PRRX1, PRXL2A, PSAP, PSMA6, PSMB3, PSMB4, PSMB6, PSMC4, PSMC5, PSMG1, PSMG2, PSPH, PTCHD3, PTGDR, PTGES, PTGIR, PTGR1, PTK2B, PTMA, PTPN4, PTPRB, PTPRH, PTPRM, PTPRO, PTPRT, PTPRZ1, PTRH2, PTX3, PUM3, PUS1, PUS10, PUS7, PVALB, PWWP3B, PXMP4, PYCR3, PYROXD2, R3HDM4, RAB1A, RAB20, RAB42, RAB8B, RABAC1, RABGGTB, RABL2A, RADX, RAG1, RAMAC, RAMP1, RAN, RANGAP1, RAPGEF2, RAPGEF4, RAPGEF5, RAPH1, RARA, RASD1, RASEF, RASL11A, RASSF6, RASSF9, RBAK-RBAKDN, RBL2, RBM28, RC3H1, RCE1, RDH16, RDH5, RDM1, REEP1, REEP6, RELN, REPS2, RESF1, RFFL, RGS16, RHEX, RHOD, RHOJ, RIC8B, RIOK1, RNASEL, RNF181, RNF186, RNPEP, ROM1, RORB, RPF1, RPH3AL, RPL18, RPL18A, RPL23A, RPL26, RPL26L1, RPL28, RPL36, RPL36AL, RPL8, RPS12, RPS13, RPS16, RPS21, RPS27A, RPS28, RRM2, RRP12, RRP15, RRP7A, RRP9, RTKN, RXYLT1, S100P, SACK1D, SARM1, SAXO6, SBDS, SBF2, SC5D, SCAND1, SCAP, SCARB2, SCG5, SCGN, SCPEP1, SDAD1, SDC2, SDC3, SDC4, SDF2L1, SDS, SEC16B, SEC23IP, SEC61B, SEC61G, SELENOP, SELENOS, SEMA4G, SEMA6A, SEMA7A, SENP7, SERPINA3, SERPINA4, SERTAD2, SETD6, SF3B2, SF3B4, SF3B5, SF3B6, SGCB, SGK1, SH2D5, SH3BGRL2, SH3RF3, SHANK3, SHC4, SHLD2, SIGLEC12, SIK1, SIPA1L1, SIPA1L2, SIRPA, SLC10A1, SLC14A1, SLC16A12, SLC16A13, SLC16A7, SLC20A1, SLC22A1, SLC22A31, SLC22A4, SLC25A1, SLC25A20, SLC25A28, SLC25A30, SLC25A42, SLC2A1, SLC2A4RG, SLC2A6, SLC30A10, SLC30A7, SLC31A2, SLC34A2, SLC35F3, SLC35F6, SLC37A2, SLC37A3, SLC38A4, SLC49A4, SLC50A1, SLC51A, SLC51B, SLC5A6, SLC61A1, SLC7A1, SLC7A7, SLC7A8, SLC9A2, SLCO2B1, SLF1, SLFN11, SMARCD2, SMC6, SMIM12, SMN1, SMN2, SMPD2, SNORC, SNRPA1, SNRPB, SNRPG, SNX29, SOCS1, SOD2, SORBS3, SORD, SORL1, SPATA18, SPATS2, SPATS2L, SPESP1, SPHK1, SPICE1, SPINK5, SPOCK3, SPRTN, SPTBN2, SQLE, SQOR, SRA1, SRD5A3, SREBF1, SRGAP2, SRGAP2C, SRM, SRPRB, SRR, SRSF2, SRSF3, SRSF5, SS18, SSBP1, SSH2, SSR4, SSRP1, ST6GALNAC5, STAB1, STAB2, STARD8, STEAP4, STIMATE, STK11, STRADA, STX16, STX7, STXBP1, SUCLG1, SUCNR1, SULF2, SULT1B1, SULT1C2, SULT1E1, SULT2A1, SURF2, SUSD3, SV2B, SVIP, SWSAP1, SYCP1, SYNGR2, SYNPO2, SYPL1, SYVN1, TAF9, TAGLN2, TAGLN3, TANC2, TARBP1, TAT, TATDN3, TAX1BP3, TBC1D19, TBC1D4, TBC1D9, TBX3, TCF20, TCTN1, TEAD1, TEAD2, TEAD4, TEK, TENT4B, TEX15, TEX2, TFPI, TGFBR3, THADA, THBS1, THNSL1, THNSL2, THOC3, TIMM10, TIMM23, TIMM23B, TIMM9, TIMP1, TIMP2, TIPE3, TLCD2, TLCD4, TLE3, TLN2, TM4SF18, TM6SF2, TM7SF2, TM7SF3, TM9SF3, TMED6, TMED9, TMEM116, TMEM139, TMEM147, TMEM154, TMEM170B, TMEM177, TMEM185B, TMEM242, TMEM245, TMEM44, TMEM52, TMEM63A, TMEM63B, TMEM70, TMOD1, TMSB4Y, TMTC2, TNFAIP6, TNFRSF12A, TNFRSF17, TNIP2, TNK2, TNNI1, TNNI2, TNRC6B, TOM1, TOMM40, TOMM40L, TOMM5, TOMM6, TOP2A, TPGS2, TRANK1, TRAPPC12, TRAPPC9, TREM2, TRIM8, TRMT1L, TRMT2B, TRMT6, TRMT61A, TRPC5, TRPM7, TRPV3, TRPV4, TSG101, TSPAN10, TSPAN7, TSPYL2, TSR1, TTC21B, TUBB4B, TULP4, TUSC1, TXNDC16, TYMP, TYMS, TYW5, U2AF1, UBA7, UBAC2, UBALD1, UBE2D2, UBE2M, UBE2Z, UBIAD1, UBXN10, UBXN7, UCHL3, UCK1, UCK2, UFD1, UGT1A10, UGT1A3, UGT1A5, UGT1A6, UGT1A9, UHRF2, UMPS, UNG, UQCC4, USB1, USP18, USP36, USP48, USP51, USPL1, UTP11, UTP4, UTS2B, VASN, VAV3, VEGFA, VILL, VPS16, VPS41, VPS8, VSIG4, VSX1, VWA1, VWA8, WASHC3, WBP1L, WDR31, WDR35, WDR44, WDR45, WDR45B, WDR48, WDR74, WDR91, WNT2, WNT5B, WTAP, XDH, XIAP, XIRP2, XKR8, XRRA1, YWHAB, YWHAE, ZBED3, ZBTB11, ZBTB33, ZBTB46, ZBTB47, ZC3H10, ZC3H11A, ZCCHC10, ZCCHC2, ZDHHC9, ZFAND2A, ZFP14, ZKSCAN3, ZMYM4, ZNF117, ZNF124, ZNF16, ZNF165, ZNF182, ZNF251, ZNF333, ZNF366, ZNF41, ZNF419, ZNF425, ZNF440, ZNF445, ZNF446, ZNF460, ZNF510, ZNF524, ZNF593, ZNF607, ZNF618, ZNF671, ZNF680, ZNF697, ZNF699, ZNF780A, ZNF786, ZNF91, ZNHIT2, ZNHIT3, ZNRD2, ZP3, ZSCAN30
Column: 12967_2022_3734_MOESM7_ESM.xls-jVenn-RNA-seq
Caption: further identify candidate genes involved in lipid metabolism, we combined RNA-seq data and the GSE1596**7**  Additional file 7: Table S7. Differentially expressed genes that appeared in both RNA-seq data and the GSE159676 datasets

Genes (1077): AAK1, AAMP, ABCA1, ABCB6, ABCC10, ABCG2, ACADS, ACADSB, ACOT12, ACOT2, ACOT8, ACP1, ACSM2A, ACTMAP, ACTR3C, ADAM20, ADAMTS1, AFDN, AHCYL1, AIDA, AIMP1, AKR1C8, AKT1, ALG13, ALMS1, AMDHD1, ANAPC13, ANGPT2, ANGPTL4, ANKAR, ANKH, ANKRD16, ANKRD36B, ANKRD37, ANKRD44, ANP32A, ANP32E, ANTXR2, ANXA10, AOC1, APLP2, APMAP, APOBEC3F, APOF, APPBP2, AREG, ARF6, ARFIP2, ARHGAP17, ARID1A, ARMC10, ARMCX3, ARPC5, ARRDC1, ASGR1, ASMTL, ASNSD1, ATAD2, ATF3, ATF4, ATG101, ATG2A, ATL3, ATM, ATN1, ATOSB, ATP1B1, ATP5F1D, ATP5MGL, ATP5PF, ATP6V1F, ATR, ATXN2, ATXN7, ATXN7L1, AUTS2, AVPI1, AXIN1, AZIN1, BAG5, BAGE3, BAGE4, BAGE5, BANF1, BAZ2A, BAZ2B, BCL2L13, BFAR, BLNK, BLOC1S6, BMP10, BORA, BORCS5, BPNT2, BRCA2, BRD10, BRD3, BROX, BTBD6, BTBD7, BUD23, BZW1, BZW2, C11orf58, C17orf58, C1orf54, C21orf91, C2CD2, C2CD3, C4BPB, C6orf136, C6orf163, C6orf47, C9orf72, CACHD1, CACNA1D, CADM1, CALCOCO2, CANX, CAP2, CAPS2, CAPZB, CARF, CASP10, CATSPERE, CBLB, CBX3, CBX7, CBY1, CCAR1, CCDC159, CCDC30, CCDC43, CCDC71L, CCM2, CCN1, CCS, CCT2, CD14, CD52, CD82, CDC34, CDC50A, CDK10, CDK11B, CDK4, CDK5RAP2, CDK5RAP3, CDKN1B, CDKN2AIP, CDO1, CDON, CDV3, CEBPB, CEBPD, CENPF, CEP164, CEP192, CFAP418, CFAP44, CFB, CFHR5, CFL2, CHD9, CHMP1B, CHMP2A, CHMP6, CHTF8, CIAO2A, CIITA, CITED4, CLASP2, CLDN12, CLEC16A, CLP1, CLPP, CLPX, CMTM6, CNBP, CNN3, CNOT8, CNPY3, COA3, COA6, COPS6, COQ10B, COQ5, COQ7, COQ8A, COQ9, COX14, COX5B, COX7A2, COX8A, CPD, CPEB3, CPLANE1, CPN1, CPOX, CPSF4, CPTP, CREBL2, CRNKL1, CSNK2B, CSTF2, CSTF3, CTDSP2, CTR9, CTSF, CTSK, CTSL, CTTN, CUEDC2, CXCL2, CYB5D2, CYC1, CYP27A1, CYP7A1, CYP7B1, DCAF16, DCUN1D3, DDX1, DDX18, DDX19B, DDX20, DDX23, DDX24, DDX27, DDX42, DEDD2, DEK, DENND2D, DEPDC7, DET1, DHODH, DHPS, DHX9, DIABLO, DIP2A, DIRAS3, DLST, DMAC2L, DMTF1, DNA2, DNAJC11, DNAJC17, DOCK1, DOCK5, DRG2, DTL, DTNB, DTX1, DUS2, DUSP10, DUSP14, DUSP16, DUSP5, DUSP6, DXO, DZIP1, EAF2, ECE1, ECHDC3, ECI2, EDEM2, EDN1, EFCAB11, EGLN1, EGR1, EGR3, EID1, EIF3D, EIF3G, EIF3L, EIF4B, EIF4G3, EIF4H, EMC10, ENSA, ENTPD6, ENTR1, EOLA2, EP300, EPAS1, EPHA2, EPS15L1, ERICH1, ERLIN1, ERV3-1, ESR1, ESS2, ETFB, ETHE1, EVA1A, EXOC8, EXOSC5, F10, FAAP100, FAM107B, FAM110C, FAM111B, FAM117B, FAM193A, FAM32A, FAM3C, FAM50B, FAM78B, FAM8A1, FAT1, FAT4, FBH1, FBXO17, FBXO21, FBXO45, FBXO48, FERMT2, FH, FIGN, FKBP2, FLAD1, FMO1, FMO5, FNBP4, FOS, FOSB, FOXA2, FOXD3, FRMD4B, FRYL, FST, FUBP3, FUCA1, FUOM, FXR1, GAB1, GABARAPL1, GABBR1, GABPB1, GALE, GALNT1, GATA5, GATAD1, GATAD2A, GBP2, GCAT, GCDH, GCLM, GCNA, GDF7, GFER, GID8, GIT2, GLCE, GLYCTK, GMCL1, GNL2, GNPNAT1, GPANK1, GPAT3, GPATCH8, GPR18, GPR21, GPR52, GPRC5C, GRIA3, GRK5, GRTP1, GSKIP, GSTCD, GUCD1, H2BC14, H6PD, HACD3, HACD4, HAGH, HAL, HARS1, HBEGF, HCAR2, HCCS, HDAC11, HDGF, HDHD5, HDLBP, HECTD4, HEY2, HGS, HINT2, HINT3, HIP1, HIPK1, HIPK3, HIVEP1, HK3, HMBS, HMCES, HMCN1, HMG20B, HMGCL, HMOX2, HNRNPA0, HOMER2, HOOK1, HOXA4, HPRT1, HPS6, HS3ST3B1, HSBP1, HSCB, HSD11B1, HSD17B2, HUWE1, IARS2, ICE2, IER2, IFT46, IFT54, IFT70A, IGF1, IGFBP1, IKBKG, IKZF4, IL15, IMP3, IMP4, INO80C, INO80D, INPP1, INTS10, INTS11, INTS14, INTS3, IRAK2, IRF2BP2, IRF5, IRF6, IRF8, IRS2, ISOC2, JAGN1, JDP2, JOSD1, JUN, JUNB, JUND, KANSL1, KAT5, KAT8, KAZN, KCNA10, KCTD11, KCTD5, KCTD7, KDM7A, KHDC4, KIAA0753, KIAA0825, KLF4, KLF8, KLF9, KLHDC3, KLHDC8B, KLHDC9, KLHL15, KLHL2, KLHL29, KMT2A, KMT2C, KMT2E, KPRP, KSR1, KTN1, KYNU, LAMA3, LAMA5, LAMP3, LAS1L, LATS1, LBR, LDB1, LDLR, LGMN, LMNA, LONRF1, LPL, LPP, LPXN, LRIG2, LRRC37B, LSM1, LY6G5B, LYST, LZIC, LZTS2, MACO1, MAK16, MAOB, MAP10, MAP2K4, MAP4, MAPRE1, MAST3, MAST4, MAT2B, MBD6, MCAT, MCCC2, MCL1, MED11, MED28, MED29, MET, METTL23, METTL25, MFSD1, MGST2, MICA, MIMS2, MKI67, MLLT10, MLLT6, MLYCD, MMAA, MMUT, MOAP1, MORN1, MPHOSPH9, MPI, MRFAP1, MRPL16, MRPL37, MRPL38, MRPL4, MRPL40, MRPL44, MRPL58, MRPS2, MRPS26, MRPS34, MRPS35, MRPS7, MSANTD2, MSL1, MSL2, MSN, MSS51, MTA2, MTCH1, MTDH, MTHFD1, MTHFR, MTMR14, MTX2, MUC20, MUL1, MVB12B, MXI1, MYBBP1A, MYBL1, MYDGF, MYSM1, N4BP2L2, NAB1, NAB2, NADSYN1, NAIP, NAPA, NAPB, NAPG, NAXD, NBN, NCBP2AS2, NCK1, NCOA6, NDUFS1, NECAB3, NEK1, NELFB, NELFCD, NENF, NFAT5, NFE2L2, NFU1, NHERF2, NHSL1, NIPAL1, NIPSNAP2, NMRAL1, NMT1, NNMT, NOB1, NOL12, NOP53, NPFF, NPR1, NPRL2, NR1H2, NR4A1, NSD1, NSD2, NSMCE3, NT5C3B, NTMT1, NUBP2, NUCB1, NUDC, NUDT16, NUMB, NUMBL, NUP210, NUP214, NUSAP1, NXN, NXT2, OAZ2, OGFOD3, OLIG2, OS9, OSBPL2, OTUD1, OXSM, P2RX4, PABIR2, PACSIN3, PALM3, PAN3, PARP1, PC, PCDHA4, PCED1A, PCGF3, PCGF5, PCGF6, PCID2, PDCD11, PDE4D, PDHA1, PDIA5, PDIA6, PDLIM5, PDPK1, PEAK1, PEBP1, PEX10, PEX5, PFN1, PGD, PGRMC2, PHACTR4, PHC1, PHC3, PHF13, PHF21A, PHLDA1, PIAS3, PIGF, PIH1D1, PIK3AP1, PIK3C2B, PIN1, PIWIL4, PKIG, PLEKHA4, PLEKHA7, PLEKHH1, PLEKHH2, PLOD2, PLPP6, PLS1, PLSCR4, PMM1, PMPCA, PNISR, PNPLA8, PNRC2, POGK, POGZ, POLR1C, POLR1E, POLR2C, POLR3H, POMT1, POPDC2, PPARGC1A, PPP1CB, PPP1R15A, PPP1R15B, PPP2CB, PPP3CB, PPP4R2, PPP6R2, PRDX5, PRKACA, PRKAR1A, PRKAR2A, PRLR, PRMT1, PRMT5, PROC, PROS1, PRPF31, PRPF6, PRR12, PRRC2C, PSMB5, PSMC3, PTBP2, PTP4A2, PTPN3, PTPN6, PURB, PWP1, PXDC1, QTRT1, R3HCC1L, R3HDM1, RAB17, RAB27A, RAB37, RABGAP1, RALB, RALGPS1, RAMP2, RANBP1, RASA2, RASAL2, RASGEF1B, RASIP1, RB1CC1, RBM14, RBM26, RBM3, RBM33, RBM45, RBM4B, RBM8A, RBPMS, RCAN1, RCOR3, RER1, RETREG1, REX1BD, RFC5, RGS1, RHOB, RHOU, RHPN2, RILP, RILPL2, RIOX1, RIPK4, RLIM, RND3, RNF114, RNF128, RNF141, RNF148, RNF152, RNF168, RNF213, RNF38, RNF40, RNF43, RNF44, RPAP2, RPL15, RPL3, RRAGD, RSL1D1, RSRC1, RSRP1, RTCB, RTN3, RUFY2, RUNDC3A, RUNDC3B, S100A10, S100PBP, SAMD12, SAMD5, SAMTOR, SANBR, SAP130, SART1, SASS6, SAT2, SCAF8, SCAND3, SCARF1, SCGB2B2, SCMH1, SCN8A, SCYL1, SDCCAG8, SDE2, SDF2, SDR42E1, SELE, SELENOI, SEMA6D, SENP2, SEPHS2, SERINC1, SERTAD1, SET, SETD4, SETD5, SETD7, SETDB1, SETMAR, SFMBT1, SFSWAP, SGMS2, SGSM3, SH3BP5, SHH, SHPRH, SIPA1L3, SIRT3, SIRT6, SLBP, SLC19A2, SLC1A1, SLC22A10, SLC22A5, SLC25A32, SLC25A4, SLC27A4, SLC30A1, SLC35B2, SLC37A4, SLC38A2, SLC39A8, SLC9A6, SLFN12L, SLU7, SLX4, SLX4IP, SMAD2, SMCHD1, SMG1, SMG6, SMG7, SMIM15, SMU1, SMYD2, SNAPC3, SNAPC5, SNIP1, SNRPA, SNW1, SNX9, SOCS2, SORBS2, SOS1, SOWAHC, SOX6, SPAG16, SPAG7, SPATA31G1, SPOUT1, SPR, SPRY2, SPRY4, SQOR, SRF, SRP68, SRP9, SRRM2, SRXN1, SSH1, STARD7, STAT6, STEEP1, STK16, STK38, STK40, STOML2, STUB1, STXBP5, SUFU, SUGP2, SUMF2, SURF1, SYF2, SYNCRIP, SYNE3, TAF15, TAF7, TAMM41, TAS2R10, TAS2R13, TAS2R19, TAS2R20, TAS2R3, TAS2R31, TAS2R4, TAS2R45, TAS2R50, TBCB, TBL3, TBX19, TCAF1, TCEAL4, TCIM, TCN2, TCP11L2, TEAD3, TECR, TEFM, TENT5C, TEP1, TERF2IP, TET2, TEX264, TFAM, TFB2M, TFPT, TGDS, THAP4, THOC6, THSD7A, THTPA, THUMPD1, TIA1, TIMM8B, TIPARP, TMCO6, TMEM106A, TMEM120A, TMEM120B, TMEM192, TMEM222, TMEM45A, TNFRSF10B, TNKS, TNRC6A, TNRC6C, TNS1, TOB2, TOM1L1, TOMM34, TOP1MT, TOR1AIP2, TOR1B, TOX, TPD52L2, TPI1, TPST1, TRA2A, TRAF3IP3, TRAP1, TRAPPC3, TRIB3, TRIM15, TRIM2, TRIM26, TRIM44, TRIM66, TRMT1, TRMT13, TRMT9B, TSLIG3A, TSN, TSPAN1, TSPAN9, TSR2, TTC17, TTC21A, TTC22, TTC28, TTC6, TTC7B, TTC9C, TTLL5, TTN, TUBG2, TUSC2, TXN2, TYROBP, U2AF2, UAP1, UBA2, UBAC1, UBE2L3, UBE2S, UBL3, UBL4A, UBL5, UBN2, UBR7, UBTF, UBXN8, UIMC1, UQCR11, USF1, USP38, USP5, USP6NL, UTP18, UTP3, VAMP7, VASP, VBP1, VCPIP1, VMA21, VMAC, VPS13B, VPS53, WASF1, WDR27, WDSUB1, WEE1, WIPF1, WNK1, WRNIP1, XAB2, XCR1, XPNPEP1, YDJC, YES1, YIPF4, YJU2, YLPM1, YME1L1, YPEL2, YPEL5, YY1AP1, ZBED5, ZBTB10, ZBTB20, ZBTB38, ZBTB7A, ZC2HC1C, ZC3HAV1, ZCCHC14, ZCCHC4, ZDHHC21, ZEB2, ZER1, ZFAND5, ZFP36, ZFYVE19, ZFYVE27, ZKSCAN8, ZMAT2, ZMAT5, ZMYM5, ZNF107, ZNF121, ZNF142, ZNF169, ZNF195, ZNF226, ZNF235, ZNF236, ZNF277, ZNF280C, ZNF292, ZNF320, ZNF337, ZNF345, ZNF436, ZNF552, ZNF57, ZNF585A, ZNF586, ZNF605, ZNF630, ZNF684, ZNF70, ZNF774, ZNF782, ZNF829, ZNF830, ZXDC, ZZEF1
Column: 12967_2022_3734_MOESM7_ESM.xls-jVenn-GSE159676

Genes (131): ABT1, ACOT4, AGO3, AGTR1, AMN, ARF1, ARHGDIA, ARL5B, ATF7, ATF7IP, AURKAIP1, BCL2L1, BLTP1, BPTF, CA5B, CBX5, CCDC9, CCNA2, CDK9, CENPV, CEP112, CEP295, CLCN4, CYP26A1, CYP2B6, CYP2R1, DNAJC12, DNTTIP1, DOLK, EEF1D, EIF2B2, EIF3B, EIF3I, ETF1, ETS2, FABP4, FAM50A, FASTKD4, FBL, FNIP2, GADD45B, GADD45G, GALT, GPATCH11, GTF2F1, HDHD3, HNRNPU, HOGA1, IGFBP2, IL1RN, IRF2BPL, IVD, KCNK1, KLRG1, LYAR, MAFK, MAP3K4, MCMBP, MICAL3, MPHOSPH10, MRC1, MRPL20, MYC, NAMPT, NDUFAF2, NHP2, NIP7, NPL, NR4A2, ODC1, PANX1, PARD3B, PARK7, PBDC1, PCYT2, PDCD5, PFDN2, PIEZO2, PLK3, POLR3GL, PPP4C, PRNP, PRPF19, PRR11, PRR13, PSPC1, PYHIN1, QTRT2, RACGAP1, REXO2, RFX7, RHOBTB1, RNF126, RPLP0, RPS2, RRBP1, RRP1, SEH1L, SERPINB8, SERPINE1, SHB, SIVA1, SLC25A25, SLC39A1, SLC3A2, SLX9, SOCS3, TENT5A, TMEM169, TMX4, TOE1, TPT1, TRIB1, UBE2T, UBXN6, UGT2A3, UHMK1, UPP1, USE1, WDR43, WDR55, YIPF6, YRDC, ZC3H12A, ZFC3H1, ZFYVE26, ZNF138, ZNF248, ZNF274, ZNF622, ZSCAN26
Column: 12967_2022_3734_MOESM7_ESM.xls-jVenn-RNA-seq_GSE159676

Paper: PMC9664664 (part 2 of 2)
